Paper: PMC10556398
Gene lists read by software from the paper's tables and supplementary files (Rummagene). Names were converted to human gene symbols, whatever the organism studied; row order is not kept.

Column: CNR-20-410.nxml--Unnamed_2
Caption: **3B**  Variants associates mapped genes with Cognitive impairment as AD. Variant and risk allele, risk adjustment factor (RAF), map genes, location, and P value with cognitive impairment as Alzheimer’s Disease (AD)NA - TXNL1ST6GAL1RAB20PDS5BSPSB1BDH1ADARB2
Genes (6): CACNB2 CNNM2 CSMD1 NT5C2 SYNE1 TRIM26

Column: CNR-20-410.nxml--Unnamed_1
Genes (6): ADARB2 BDH1 PDS5B RAB20 SPSB1 ST6GAL1
